Paper: PMC7792759
Source: Rummagene, which extracts columns of genes from supplementary tables. Genes are given as human symbols even where the study used another organism, and not in the table's order.

Column: cancers-13-00010.nxml--HOX_Protein
Caption: list of the proposed roles of the HOX proteins in EMT is presented in **Table 1**  Proposed role of the HOX proteins in the EMT and MET in distinct cancer typesHOXA1HOXA5HOXA9HOXA10Cervical cancerOral squamous cell carcinomaOvarian cancerHOXA13HOXB5HOXB7HOXB8Gastric carcinomaHOXB9HOXB13Lung adenocarcinomaHOXC6HOXC10HOXD3HOXD9Colorectal carcinomaHOXD10
Genes (15): HOXB13, HOXA9, HOXC10, HOXB9, HOXB8, HOXA13, HOXA5, HOXD3, HOXD10, HOXB7, HOXA10, HOXD9, HOXC6, HOXA1, HOXB5
